Paper: PMC12847077
Source: Rummagene, which extracts columns of genes from supplementary tables. Genes are given as human symbols even where the study used another organism, and not in the table's order.

Column: 10565_2026_Article_10137.nxml-Table_1-Gene
Genes (5): TTN, MYH2, TBX18, RSPO1, ALDH1L2

Column: 10565_2026_10137_MOESM2_ESM.xlsx-DEGs_PFNA-gene_id
Genes (54): P2RX1, RIMS3, ABLIM3, KCNJ5, KLHDC7B, TRIB3, SLC1A5, AKNA, PCK2, CEBPB, ATF5, DDIT4, PHGDH, PSAT1, ATF3, SPIB, ADM, MYH2, IGFBP6, FEZF1, ASNS, CHAC1, SLC43A1, NIBAN1, YARS1, SLC6A9, DDIT3, ARG2, SLC1A4, ADM2, ALDH1L2, SLC7A11, CARS1, SESN2, POPDC1, LAMP3, SARS1, SHMT2, ARHGAP9, SLC7A1, S100A4, WARS1, GARS1, AARS1, TTN, ASPG, EMC10, MTHFD2, STC2, ULBP1, SLC7A5, LDHA, INHBE, RPS6KA2

Column: 10565_2026_10137_MOESM2_ESM.xlsx-DEGs_PFNA-gene_name
Genes (52): SLC7A5, ARG2, SLC43A1, POPDC1, SLC1A5, SLC1A4, WARS1, DDIT3, FEZF1, KCNJ5, ALDH1L2, LAMP3, MTHFD2, ADM2, INHBE, CARS1, CHAC1, SESN2, PSAT1, CEBPB, SLC6A9, DDIT4, NIBAN1, STC2, MYH2, ARHGAP9, ASPG, ASNS, AARS1, SHMT2, TRIB3, IGFBP6, S100A4, ULBP1, SLC7A1, ATF5, RPS6KA2, SLC7A11, KLHDC7B, ADM, PHGDH, AKNA, SPIB, ABLIM3, P2RX1, LDHA, TTN, RIMS3, ATF3, PCK2, EMC10, YARS1

Column: 10565_2026_10137_MOESM2_ESM.xlsx-DEGs_PFOS-gene_id; 10565_2026_10137_MOESM2_ESM.xlsx-DEGs_PFOS-gene_name
Genes (92): DLL4, LEF1, TTLL6, PCDH8, TNFRSF1B, COL14A1, PLA2G4A, GIMAP4, SOX21, BCL6B, RDH10, POU4F1, HCN1, TTN, GJA4, B3GAT1, AQP7, FAM124B, GFRA3, PLA2G3, CCM2L, TBX18, SCUBE3, CLEC14A, COL6A6, TENM4, RAX, LMO1, RASGEF1B, DMRTC1B, NPR3, RSPO1, FEZF1, SPOCK2, SEMA3E, ELN, LDLR, EPS8L1, NEFL, ADM, ECSCR, DLL1, RRAD, TNS1, TNC, NAV1, TFAP2A, CDH4, TIE1, ZFHX2, ABCA4, GIMAP8, PLXNA2, FABP7, NCCRP1, TCF21, CNTN6, SAT1, GAP43, VWF, UPK2, LRRTM1, TMC4, NELL1, C3orf80, GNA14, GRIK1, BGN, SOX17, IGFBP5, OVOL2, KANK3, ANGPTL4, CBLC, GNG11, SOX18, RELN, PAMR1, MOXD1, SAXO4, ZIC2, PLA2G7, KCNMA1, SPON2, SYT1, APCDD1L, BIK, NOXA1, MMRN1, ANO9, KRTCAP3, CACNA1C
